Paper: PMC7059180
Gene lists read by software from the paper's tables and supplementary files (Rummagene). Names were converted to human gene symbols, whatever the organism studied; row order is not kept.

Column: ACEL-19-e13115-s003.xlsx-Results_SexAgeRINTMEM119ALDH_TH-Name
Caption: were downregulated and 146 upregulated (Figure 1f; full list of DE genes in Table **S2**)  Click here for additional data file
Genes (438): LHFPL5 PPFIBP2 BANP PIEZO1 LRRC1 ANKRD30BL ZNF514 BACE2 TMED8 GRM1 SNTG1 FGFR3 ZCCHC12 GSG1L INPP4B LRRC10B FNDC5 DHH FRRS1L PRKACA GABRB3 SLC2A13 TENM1 FKBP1B ABCD2 SLC25A12 LBH UGT8 CACNA1S SAMD4A SPP1 CPNE4 RIMS3 CSMD3 F2RL2 KLHL2 SYNPR BBOX1 XKR4 MAGI1 IGF1 PRSS12 ZNF208 SYTL5 PLCD4 PLA2G5 CABLES1 DDX25 BNIPL AGTR1 TFAP2B SDC1 DGKB GATA3 SPRY2 ABAT SCG2 FAM234A LXN PCDH11X FAM163B DLGAP1 IGFBP5 PSD SLC6A11 THSD7A SULT1A1 FMO5 HTR2C IGSF3 OPRM1 CELF5 NALF1 VEGFA ENHO DDIT4 NGB PWP1 USP31 NELL1 TVP23A RPH3A MRPL48 CLDN9 ALDH1A1 CDK2AP2 ARG2 HS6ST2 BEND4 OGN TSKU FGFBP3 SLC35F1 FNTB GNG4 HSD17B1 BRINP1 KRABD5 BEX1 ACTA2 DHRS3 OPCML FLCN DECR1 KLHDC9 INSYN1 SHISAL1 EMP1 PRDM8 DIRAS3 RIMBP2 SLC8A3 PLOD3 C3orf80 TENM3 GIPR ANAPC16 KCND3 ARSG ASTN1 IQSEC3 P2RX7 DRD2 LRRN3 MAOA PKIA CD164 RBMS3 RAB3B RAPGEF5 SYNPO2 SLC32A1 GRIP1 NSG2 SEMA3E AP4S1 LSS ADGRB1 RAI14 LRRC55 PRELID3A CNTFR CHD3 SCN3B SLIT1 CACNB4 GALNTL6 AQP6 DGKK SLC1A2 PCDH8 TENM2 BMI1 PLPPR3 SCN2B NUP93 PRLHR MRAP2 SPTLC2 RGS7BP NRIP3 RIDA DHCR24 RALYL LRRC37A3 DDC GALNT14 SEZ6 CPM COX19 PLVAP BEST1 CALHM2 GABRB1 PNPO SPMIP5 CACHD1 SLC10A4 DIPK2B EBF3 VIM CNTN4 SCN3A TTC6 GABRB2 DIO2 EPHA8 SLC6A3 TUB DPYSL5 ZNF670 NTSR2 ARL3 TMEM196 PBX1 KLK6 ABCA10 NPL RYR1 FAM171A1 VSTM2A FGF13 MYOZ3 TMEM273 PPP1R17 PADI1 ACTA1 RNF122 PLIN3 RORB VSTM2L CRHR2 LUZP2 SMIM10L2A KCNJ4 PNMA5 CNKSR2 CACNA1G TMEM255A CC2D1B SHISA6 ST8SIA6 HTR2A OXTR HMGN4 GABRA4 DUSP1 SST ACBD7 KRT222 TTC19 SH2D6 BGN KLHL1 GPR26 KCTD16 IRAK2 PAX7 NYAP2 RNF150 GAD1 PITX2 SLITRK4 RELA TRIM41 SLC39A12 GABRA2 CSMD2 PPP2R2B TANC1 SLC7A10 ONECUT2 GABRG3 PIEZO2 DDX60 SPHKAP USP11 PNCK CCNI2 SLC25A29 SV2C TEP1 SYT16 CNIH2 TRERF1 CBLN1 ATP13A4 FAT3 KCNJ2 SLC6A1 ITPRID1 PLPP3 LIN7A LRATD1 SPON1 RALGDS ECE2 PTPRR TOX PDE7B NTNG1 FZD8 LRRC7 PLIN1 NIPAL2 COL1A2 MINDY1 CBLN4 CACNA2D2 GLI1 CACNB3 QPCT SLC17A9 CUX2 LLGL2 TRPC7 CSF1 RGS7 HPCA BRINP3 DAB1 TNS1 OPALIN NTRK2 GRIA2 NAALAD2 STOX1 BAIAP3 ANKRD37 CAMK2A SLIT2 RTL9 SDC4 SYNM ZNF768 PLA2G2A CAMKV S100A4 ANKUB1 ZNF827 BEX5 EGR1 RASSF3 PSMD8 CLDN15 CHRNA3 PLXND1 GRIP2 SMPD3 RGR CHRNA6 GAD2 TADA2A RCC1 ADRA2B ARHGAP17 PCDHGC4 CDK5R1 PEDS1 C1orf226 SMAD6 FAM43A NGFR ARHGAP45 ASAH2 RAB27B LIX1 PDGFA NTS GRIN2B CD200 SLC35F3 CCK GNG2 HS3ST2 GFPT2 CAMK4 PDE4D CSPG5 POLDIP3 PPFIA2 CDR2L GPM6A SLC4A2 ANKK1 C1QTNF6 ICA1L CDC42EP2 TRPC4 DEPDC1B SLC8A1 GRIA1 GABRA3 ENPP6 PARM1 SLFN11 SULT1C4 CHML MCC LRFN2 CSRNP3 GAS2L1 CPNE7 PLCB1 HPCAL4 SLC6A7 DES PRKAR2B SCGB1D2 TMEM178B GPRIN3 RCC2 MYO16 P3H2 ZNF181 BRINP2 SLC30A3 PLPPR4 ANKRD34B INSRR GLRA3 ANLN MRGPRF TRPC5 DCC PRMT8 KIAA1549L CXCL14 FBXO32 LRP1B PITPNC1 PFKM DCN SBSPON GRM5 SYNDIG1L PITPNM3 UNC5D NPM2 LHFPL3 CRYBG3 GFRA1 PTPRO TSPAN14 SLC24A3 CASR COL25A1 CEMIP VGF FRMD4A GRP HEPH CYP4F3 CA12 JADE3 PLCH1 KCNIP1 ARHGAP21

Column: ACEL-19-e13115-s006.xlsx-Table_s6-EZH2_Targets
Caption: to extract a list of target genes of PRC2 (GSE85431, see list in Table **S6**)  Click here for additional data file
Genes (666): TSPOAP1 SEC14L2 FAIM2 SOSTDC1 TNFSF9 C2CD4B VIM IGF1R PLCXD3 UNC119 HLA-B LGR5 HELZ2 DNM1L SLC16A1 VAMP7 AIP TPX2 PLAG1 CALCOCO2 DDAH1 CENPH S1PR3 TOP1 SYNE1 ST3GAL1 ARHGAP31 TFAM GNL3 SDK2 PNMA3 HAND1 HAND2 CTSD LAMB2 TENM4 TIMP3 PLPPR3 SLC25A43 FLRT1 CELF2 CSDE1 SYNPO COL6A1 GJA3 NTNG2 STAC2 TRIB3 SEMA6A CACNG8 OLFML2A CERS4 CCT3 POLR2B RIMS3 STYXL1 PMEL RASGRF1 MYLIP APOE SPCS3 GFRA3 CAMK4 PDE4C NDRG4 NUSAP1 WASF3 PSIP1 STARD4 GPAM UHRF2 MRPS34 FBXO44 FOXC1 STMN2 RANBP1 EMC7 ITGA5 ITGA7 MYO1D GMNN ETNK2 ANP32A SEMA5B RBBP7 H6PD EPHA7 FAM234B PSAT1 IFFO2 FLVCR2 CLIP2 NYNRIN ABTB2 LYST AHR ARMCX2 SEC63 EIF3A CRABP2 SIRPA LTBP4 SDC2 KCTD12 CRLF1 EFNB3 TP53INP1 NBEA MRPL47 H2BC26 BAMBI CCDC3 CAMSAP3 FAT4 DUSP4 CRB2 PTPRJ SCUBE1 MAGEL2 PALM2AKAP2 GDF11 SKIDA1 CDC25A SULF2 NCR3LG1 FN1 PIEZO2 FUT1 RXRA CEBPZ DAB1 UBXN7 NEU1 ARHGAP45 ZNF275 LMX1B AUTS2 KDM6B SYNCRIP TH NFKB2 COTL1 SEZ6L QPRT SLC6A17 SLC8A1 COL12A1 SYT6 KNTC1 SYT9 ARMH4 NOLC1 NPR1 TNRC18 CDH6 ZYG11A ABAT SERPINA5 PLPP3 ZFHX4 EBP NATD1 GPC3 ATP1B2 RAD18 LARS1 PIGP PPAT MVK DRAXIN BMP8B TMEM179 MVD AHNAK TIGAR COL5A1 DHCR24 PIK3CD CLCN4 LIMCH1 ATP2B4 ANO4 LMTK3 ING1 SLC4A7 KCNA3 DEK PCSK1N STARD8 SMTNL2 IQSEC3 LRRC4C DDX24 PFKFB2 IGFBP5 PDGFRA CAMK2N2 VSTM2B ADAMTS6 MEIOC ETS2 KPNA4 MTHFD2 PCM1 NUCLEOLIN SPP1 KIF26B ZNF648 DGKA SFMBT2 TM7SF2 SAP30L PLAT MAB21L1 ITPKB ERCC3 SHISA7 DCK DHCR7 USP6 COL8A2 HAP1 AEBP1 BACH2 SHC3 NGFR TBX1 SLC17A7 VIPR2 PSMC3IP TCFL5 JPH4 TNIK TNS3 MECOM KIF21B CREB1 HLA-E UBR7 PXDN FUCA1 CREB3L3 GPR4 SLCO4A1 SUPT16H CDYL2 CHD5 ZGRF1 NHSL2 ZNF804A NAP1L3 SRRM1 AFF2 TMEM255A BAHCC1 SKAP2 CHAF1A CHML NPTX1 GREM2 GRIK2 RAB3B RAB27B SORL1 BCAN CCDC88A SNAP91 RBFOX1 EZH2 CLSTN2 PHOX2B UBE2K MSX2 BAZ1A KIAA0040 SLC18A3 YWHAG ABCB1 TNFRSF10A MYRF KIF21A RBM34 SHOX2 BMF ZDHHC22 CCT5 RAB31 NDNF CDC42EP1 ILDR2 CUX1 GEMIN5 NBAS COL6A2 COL3A1 PLK1 SLC4A11 SDC4 RASD2 UTP4 EFNA2 TTC9 ACSS2 LHX1 PPFIBP1 BAIAP2L1 ACKR3 DCP1B FANCA DTL DOK4 MAPKAPK2 H2BC11 ITGA3 ARMCX4 TRH DNAJA2 STX3 CADM1 SERPINF1 FGD5 ESRRG CXCL12 PSPC1 BNC2 FDFT1 CD70 ELFN1 RBBP5 SNCAIP NUP155 L1CAM ADCYAP1R1 IGFBP3 RNF138 GREM1 XPO1 GRIN2D SYT13 PTPRE CNOT9 ENG NEK6 TRIM25 SLC12A3 PLA2G3 PHF19 NEO1 RRM2 KPNA3 CST3 PLS3 AP5B1 FLRT2 ARHGEF9 USP39 TPM1 KIRREL1 KCNF1 DUSP10 LRRC40 WDR72 RPS6KA2 NUP188 SERINC2 TNNT1 ARHGAP11A ABCB4 SP6 TAF5 INSM2 HSPA4 NPY PLPP2 NRGN PDLIM1 SLC29A2 PEG3 GATA6 BEX2 ZNF697 PLK2 APOBEC3F TMOD2 KCNA2 NAV1 INTS6 MCM10 TRIL SCD NTRK2 PDK1 FADS1 CHRM2 TPM3 ZNF467 NPW PRICKLE1 HDAC2 MB21D2 SHISA9 DDR1 LMO4 DKK1 DES FMN1 ITPR1 ROBO3 DBH DNAAF3 TSPAN11 GAB2 NTRK1 PCNA KCNH3 SOX13 CEP44 CCND2 SRPK1 NT5E AGAP2 PIEZO1 CCNA1 SPRY4 NOTCH2 ADAMTS19 LYN LSS ALK COL1A1 FGD6 CBLN1 PAICS EYA1 EZR EMILIN3 MAFB FAM167A SERTM2 ZNF711 CDKN1A ETS1 DIRAS2 FUBP1 CNTN2 CKLF DUSP15 TBX20 TCEAL2 DDX21 RHOA HK2 GALNT10 DCX RALGPS1 LGR4 ITM2C IGLON5 HYCC1 HLA-C USP1 PPM1H CHST11 EN1 C7 PIGA RNF157 ARHGEF4 ANKRD29 TNFRSF19 TUBB4A GABARAPL1 IPO8 ARHGAP36 SALL2 CACNA1C PITPNM1 CHPF PHYHIP SV2C PELI2 SLC52A2 HAPLN3 YPEL2 CA12 TMT1A FBN1 DUSP3 TMEM59L CD33 PA2G4 BCORL1 MCM4 EPPK1 CACNA1H U2SURP CEP170B RFC3 MXD4 NRXN1 TNRC6C DDC IL13RA1 NOTCH1 TENM1 FBN3 SLIT3 ENC1 GPR20 SMARCD3 HS3ST1 SLIT2 PRPH CADM3 NRAS NPTX2 DLX3 CD248 SHTN1 CKAP5 PACS1 NRXN2 C3orf70 WLS SIX5 RCAN1 ENPP1 TRIM55 NPC2 EEF1A2 TCP1 MSMO1 COL9A2 MAGED2 SEMA6B WDHD1 NAV2 COL2A1 MCF2L RIMS4 RNASEH1 CCP110 NDN ZNF614 INPP1 PRRX1 ATAD2 AHCTF1 S100A11 SIX3 PTPRO ATCAY ACSS1 NEFH TNR HNRNPD CENPC CLU TBC1D2B FADS2 MCC LIPG SURF2 ETF1 NRN1 THBS1 KDR CLSTN3 SCARF2 NET1 H2BC17 NRIP3 HBE1 BARX1 ABHD4 H4C9 ELAPOR1 ASCL1 HNRNPA2B1 PIK3R1 HMGCS1 RGS5 HS1BP3 ACAT2 AGRN PGRMC1 LOXL1 CCSAP RET LDHA MAGI3 UNC5B PTGES3 MMP2 KCNN3 SLC6A9 SUSD5 PLEKHA6 TP53I11 NXN NECTIN2 HCN4 DDIT4 SFRP1 MEIS3 S1PR1 TGFBR1 CDC123 IVNS1ABP SLC23A2 ARMCX1 ZNF217 HSP90AA1 TSHZ3 ASTN1 N4BP3 PRUNE2 PCDHB4 PRKCA TAP2 CACNG7 PTPN3 NDRG2 ARHGEF15 EMSY EPRS1 CDH11 GSN PLXNA4 FKBP5 NNAT NOP58 REC8 CCNA2 COL23A1 CMTM4 COL11A1 MAMLD1 TFAP2B GRN CDK6 SSB POU3F2 PRNP PHACTR2 GPRC5B PCYT2 RTL1 COL18A1 RREB1 ST6GAL2 PLXNA2 LIFR STRAP PRKCZ EGR1 TUBA4A UBA2 TRA2B PARP1 LRRN2 ADAMTS2 PCDH10 SIX1 SOX9 JPH3
